Paper: PMC9860813
Source: Rummagene, which extracts columns of genes from supplementary tables. Genes are given as human symbols even where the study used another organism, and not in the table's order.

Column: metabolites-13-00061.nxml--Cytokine
Caption: either RCCA or RBIF as the dependent outcome variable. Clinical variables, plasma cytokine levels (**Table 5**)  Patient plasma cytokine levelsMedian [IQR]NeopterinCD14CRPTNF alphaIL-6CCL2CD163D-dimer
Genes (5): CCL2, CD14, CD163, CRP, IL6
